Paper: PMC5706815
Gene lists read by software from the paper's tables and supplementary files (Rummagene). Names were converted to human gene symbols, whatever the organism studied; row order is not kept.

Column: oncotarget-08-93516-s002.xlsx-Differential_Data-Gene_Symbol
Caption: 0.05. Among them, 65 genes were upregulated and 133 genes were downregulated (Figure 5A, **Supplementary Table 1**)
Genes (184): ZNF644 NR4A3 ZNF562 RGPD4 CXCL2 ASNS TBL1XR1 INHBA TXNIP GNB4 IFIH1 NR1D2 ZFP36L2 OAS1 TMEM170B RAP1A ATF3 KLF10 NUP42 H4C3 EGR2 OAS2 LXN ABLIM1 RAD23B IL6 KRTAP2-4 KIF14 H2AC19 GDF15 H4C16 PTGS2 CEP350 IL24 CTH JUNB RGCC TPM4 RIGI H4C12 BDP1 ELOVL7 TRIB3 BBS12 H4C2 H4C6 NCF2 PTGER4 TRAF1 GET1 UPP1 ARG2 SLC3A2 H4C14 EDNRB TENT5A H4C9 CREBRF RPS6KA3 ARL14 RGPD1 INSC OASL TNKS2 IL1A RND1 H2AC6 RGPD3 GTF2H3 BTG1 MDN1 NDP MTPN RSAD2 MLLT10 ADAM28 EPSTI1 RGPD5 DHRS2 FAM111B SRRM2 AFDN NFIX IL6ST PSMB2 ARRDC4 ZC3H18 CDC27 DHX58 CCL5 IFIT2 NEURL1B HERC6 SEPTIN4 DIRAS3 RGPD2 H4C1 RGPD6 LMNB1 H2AC18 CA9 ETV1 CEBPB CXADR NOX5 ZNF169 PCIF1 CXCL3 CPEB4 APOL6 NBEAL1 RANBP2 ZKSCAN8 CLDN1 SPEN CFB IL7R NOL10 ANOS1 RGPD8 ENPP1 BEX2 DISP2 G0S2 H4C8 SLFN5 ANGPTL2 RBM14 DUSP1 TNFAIP3 VPS37A SMC2 GBP4 TRMT2B LTA4H H4C13 SDC4 HS2ST1 MRRF GBP5 GADD45A FZD4 MAP3K5 H4C4 CPNE3 CYP1A1 TUBA1A POT1 TAOK1 CH25H APP EGR1 IFNL1 H4C11 CFAP251 KLF4 SAV1 RAD1 SCG5 NFIL3 H6PD ZFR SOCS2 KIF27 GTF3C3 CTSC MX2 H4C5 CTDSPL2 MAP6D1 LTB RMDN2 SSR3 ROBO4 EGFR RRM2B H4C15 GNG12 NNMT SESN2 ETV7 BRI3BP CASP8 ISG20

Column: oncotarget-08-93516.nxml--Gene_symbol
Caption: qRT-PCR validation, we selected 30 NF-κB target genes associated with proliferation and metastasis (Table **2**)  Selected NF-κB target genes related to cell proliferation and metastasis influenced by CTCF overexpression in MDA-MB-231 cellsEGR1LTBTNFAIP3CXCL2GADD45AIL1AGDF15CCL5KLF10ATF3TRIB3IL24CXCL3IL7RIL6IFIH1EDNRBTRAF1LMNB1APPINHBAJUNBSDC4PTGS2ENPP1CEBPBDUSP1CFBEGFRCASP8
Genes (30): CCL5 DUSP1 TNFAIP3 EGR1 IL1A SDC4 IFIH1 CEBPB IL6 INHBA CXCL2 ATF3 CXCL3 PTGS2 LMNB1 ENPP1 CFB GDF15 GADD45A TRIB3 JUNB IL7R IL24 KLF10 EDNRB TRAF1 EGFR LTB APP CASP8
